Paper: PMC9279586
Source: Rummagene, which extracts columns of genes from supplementary tables. Genes are given as human symbols even where the study used another organism, and not in the table's order.

Column: JCMM-26-3931-s001.doc-0-Target
Caption: based on the 2−ΔΔCT method. All of the primer sequences are listed in Table **S1**  Appendix S1  Click here for additional data file
Genes (6): MLH1, HJURP, CEBPB, CENPA, POLQ, GAPDH

Column: JCMM-26-3931-s001.doc-1-Target
Caption: based on the 2−ΔΔCT method. All of the primer sequences are listed in Table **S1**  Appendix S1  Click here for additional data file
Genes (7): CENPA, GAPDH, POLQ, PARP1, XRCC6, MLH1, RAD51
